Paper: PMC2743717
Gene lists read by software from the paper's tables and supplementary files (Rummagene). Names were converted to human gene symbols, whatever the organism studied; row order is not kept.

Column: 1471-2164-10-405-S1.xls-Top_2300-Ensembl_ID
Caption: 0.05, 2300 probes are differentially expressed between ALS cases and controls. In Additional File **1**  Additional file 1Differentially expressed genes between ALS cases and controls. Standard differential expression analysis that reports genes that are differentially expressed between ALS and healthy controls in the discovery set. At a false discovery rate cut-off of 0.05, 2300 probes were differentially expressed between ALS cases and controls  Click here for file
Genes (2078): AAAS AAMP AARS1 AARS2 ABCA1 ABCA3 ABCB10 ABCC10 ABCF2 ABCF3 ABHD3 ABHD8 ABI3 ACADM ACADVL ACAP1 ACBD3 ACD ACO1 ACO2 ACOT7 ACOX1 ACP3 ACSF2 ACSS1 ACTN4 ACTR10 ACTR6 ADA ADA2 ADD1 ADGRG5 ADH5 ADPGK AFG3L2 AFTPH AGAP3 AGFG2 AGO1 AGPAT5 AGTPBP1 AHCTF1 AHCYL1 AHCYL2 AHRR AIFM1 AIMP2 AIRE AIRIM AK3 AK6 AKAP11 AKAP13 AKAP17A AKAP8L AKNA ALDH16A1 ALDOA ALDOC ALG1 ALG3 ALG6 ALG8 ALG9 ALPP ALYREF AMER1 AMFR AMN1 ANAPC16 ANAPC2 ANAPC5 ANGEL1 ANGEL2 ANGPT1 ANKFY1 ANKHD1 ANKRD10 ANKRD13A ANKRD44 ANKRD49 ANKRD50 ANKRD62 ANKS3 ANKZF1 ANO6 ANXA1 ANXA2 ANXA6 AOAH AP1G2 AP1S2 AP2A2 AP2S1 AP3D1 AP3M1 AP3S1 AP5M1 APAF1 APEH APOBEC3H APOL3 APPL2 AQP9 ARAF ARAP2 ARB2A ARF4 ARFGEF1 ARFIP2 ARGLU1 ARHGAP12 ARHGAP15 ARHGAP17 ARHGAP26 ARHGAP35 ARHGDIA ARHGEF1 ARHGEF19 ARID2 ARID4A ARID4B ARL13B ARL14EP ARL6IP5 ARL6IP6 ARL8B ARMC1 ARMC5 ARMH3 ARRDC4 ARSK ASAH1 ASB1 ASMTL ASNSD1 ASRGL1 ATF5 ATF7IP ATG10 ATG101 ATG3 ATG5 ATIC ATN1 ATOSA ATP10D ATP11B ATP11C ATP13A1 ATP13A2 ATP1A1 ATP5F1A ATP5F1C ATP5F1D ATP5MG ATP6AP2 ATP6V0E1 ATP6V1A ATP6V1G1 ATXN2 ATXN2L AZIN1 B2M B3GAT3 B3GNT5 B4GALT7 BACH1 BANF1 BAP1 BAZ1A BAZ1B BAZ2B BBS1 BCAT2 BCL2A1 BCL6 BCL9 BCL9L BCLAF1 BCOR BCS1L BEND2 BIRC2 BLOC1S2 BLOC1S5 BLTP1 BMAL1 BMP1 BMS1 BNIP2 BNIP3 BRD3 BRF1 BRI3 BRPF1 BTBD1 BTBD10 BTG1 BTG2 BTLA BTN2A1 BTN3A3 BYSL BZW1 C11orf24 C17orf58 C1GALT1C1 C1orf52 C2CD5 C2orf42 C3orf38 C4orf33 C5orf15 C6orf62 C8orf76 C9orf72 CAAP1 CAB39 CALHM2 CALM2 CALR CAMLG CAPN1 CAPN12 CAPN3 CAPNS1 CAPRIN2 CAPZA2 CARD11 CARMIL2 CASP3 CASP4 CBFB CBLB CBX3 CBX5 CCAR2 CCDC102A CCDC107 CCDC12 CCDC120 CCDC137 CCDC14 CCDC149 CCDC186 CCDC22 CCDC28A CCDC28B CCDC32 CCDC59 CCDC61 CCDC86 CCDC9 CCDC90B CCDC97 CCNC CCNE1 CCNG1 CCNT2 CCNY CCP110 CCS CCT7 CCZ1 CD101 CD151 CD200 CD320 CD4 CD46 CD47 CD48 CD5 CD55 CD58 CD69 CD81 CD93 CD96 CD99L2 CDC14A CDC25B CDC37 CDC37L1 CDC40 CDC42 CDH23 CDK14 CDK4 CDK5 CDK5RAP3 CDK7 CDK9 CDKN1B CDKN2AIP CDKN2B CELF2 CELSR3 CEMIP2 CENPT CEP131 CEP135 CEP164 CEP170 CEP20 CEP250 CEP57 CERT1 CFAP100 CGGBP1 CGRRF1 CHCHD2 CHD1 CHD8 CHERP CHFR CHID1 CHM CHMP2B CHMP5 CHN1 CHST12 CHSY1 CHUK CIAO2A CIPC CIZ1 CKAP5 CLASRP CLCN7 CLEC11A CLEC16A CLEC4A CLEC4D CLEC4E CLIC4 CLK1 CLK4 CLN5 CLNS1A CLOCK CLPTM1 CLSPN CLSTN1 CLTA CLUH CMKLR2 CMTM6 CNDP2 CNIH1 CNIH4 CNOT7 CNOT8 COASY COG1 COG3 COG4 COL2A1 COMMD8 COP1 COPB1 COPG1 COPS2 COPS7B COPS8 COQ10B COQ2 CORO1A CORO2A COX7A2L CPD CPNE1 CPNE3 CPNE8 CPSF1 CRADD CRBN CREBRF CREBZF CRELD1 CRIPT CRLF3 CRLS1 CRTC1 CRYGS CS CSAD CSGALNACT1 CSGALNACT2 CSK CSNK1A1 CSNK1E CSTA CTBS CTDSPL2 CTNNBL1 CTRL CTSS CTSW CTU1 CUL2 CUL4B CUL9 CWF19L2 CX3CR1 CXCL8 CXCR3 CXXC1 CYB5R4 CYBC1 CYBRD1 CYFIP2 CYRIB CYTH4 DAG1 DAGLB DAZ1 DAZAP1 DBF4 DBP DBR1 DCAF1 DCAF11 DCAKD DCHS2 DCP2 DCTN5 DCUN1D4 DDB1 DDHD2 DDIAS DDIT3 DDX11 DDX17 DDX19A DDX19B DDX23 DDX24 DDX27 DDX3X DDX41 DDX46 DDX51 DDX56 DEF6 DEGS1 DEK DENND1C DENND3 DENND4B DENND6A DENR DFFA DGCR8 DGKA DGKZ DHPS DHRS1 DHRS4 DHRS7 DHX30 DHX33 DHX37 DHX40 DIAPH1 DICER1 DIMT1 DIPK2A DMC1 DMD DMPK DNAAF11 DNAAF6 DNAAF9 DNAJB9 DNAJC13 DNAJC17 DNAJC24 DNAJC25 DNPEP DOCK11 DOHH DOK2 DOLK DOP1B DPAGT1 DPM1 DPP9 DPY19L1 DRAM1 DRAM2 DRG2 DROSHA DSE DTNB DTX2 DTX3 DUS3L DUSP1 DUSP11 DVL3 DYNC1H1 DYNC1LI2 DYNLT1 DYNLT3 DYRK1A E2F3 EAPP EBAG9 EBP ECH1 ECT2 EDC3 EDC4 EDEM1 EDEM3 EEIG1 EFHC2 EFR3A EHD4 EHF EIF2B4 EIF2B5 EIF3B EIF4A1 EIF4A2 EIF4B EIF4G1 EIF4G2 EIF4G3 EIF5B EIPR1 ELAC2 ELF1 ELF2 ELOVL5 ELP3 EMC7 EMILIN2 EML2 EML3 EMP3 ENG ENO1 ENO3 ENTPD6 EOGT EOMES EPHB6 EPHX3 ERBIN ERCC1 ERGIC2 ERLEC1 ERP44 ESYT1 ETFDH ETFRF1 EVI2A EVI2B EWSR1 EXOC1 EXOC3 EXOC4 EXOC6 EXOC7 EXOSC10 EXOSC2 EXOSC5 FAF1 FAM107B FAM117A FAM13B FAM174A FAM216A FAM220A FAM234B FAM50A FAM8A1 FANCB FANCI FARSA FAS FASN FASTKD4 FAU FBXL3 FBXL5 FBXO11 FBXO3 FBXO30 FBXO31 FBXO33 FBXO38 FBXO8 FBXO9 FBXW4 FCF1 FCHO1 FCHO2 FCHSD2 FCRL2 FCSK FEM1C FGFRL1 FHIP2B FHOD1 FIBP FIZ1 FKBP11 FKBP4 FKBP5 FLAD1 FLI1 FLNA FLNB FLYWCH1 FLYWCH2 FMNL1 FMR1 FNDC3A FNDC3B FNTA FOS FRAT2 FSAF1 FTO FTSJ3 FUBP3 FYN FZD9 G3BP2 GAB3 GABARAPL2 GABPA GABPB2 GAK GAL3ST3 GALC GALM GALNT1 GALT GANAB GAPVD1 GAREM2 GAS6 GASK1B GATD1 GBF1 GCA GCN1 GCOM1 GCSAM GDPD5 GEMIN4 GET1 GET3 GFUS GGA3 GGH GGPS1 GGTLC1 GIMAP2 GIMAP8 GINM1 GIT2 GK GKAP1 GLI3 GLIPR1 GLO1 GMFB GMPPA GNA11 GNA13 GNA15 GNAI3 GNAL GNB1L GNLY GNPDA1 GOLGA3 GOLGA6L9 GOLGA7 GOLGA8B GOLM2 GOLT1B GON7 GORASP1 GOT2 GPAT4 GPBAR1 GPBP1 GPCPD1 GPI GPKOW GPR160 GPR183 GPR65 GPS1 GRAMD1C GRIPAP1 GRK3 GRWD1 GSDMB GSDMD GSS GSTP1 GTF2F2 GTF2H2C GTF3C1 GTF3C5 GUSB GYS1 H2AC1 H2AZ2 H3-3B H4C11 H4C3 HACD2 HACD4 HAL HAUS2 HAUS6 HAUS7 HBP1 HCFC1 HDAC2 HDAC6 HDGFL2 HDLBP HEATR1 HEBP2 HECA HECTD3 HECW2 HEG1 HELQ HELZ HERC2 HEXIM1 HGS HIF1A HIGD1A HK1 HMGA1 HMGB1 HMGB2 HMGCR HMGN4 HNMT HNRNPAB HNRNPF HNRNPH2 HNRNPH3 HNRNPUL1 HRAS HS2ST1 HSD17B11 HSD17B12 HSDL2 HSF4 HSP90AB1 HSPA14 HSPA1B HSPB1 HSPBAP1 HSPBP1 HTT HYOU1 ICAM2 ID4 IDH2 IDH3B IDH3G IDI1 IDS IDUA IFNGR1 IFNGR2 IFRD1 IFT172 IFT27 IGSF8 IKBKB IKZF3 IL13RA1 IL15 IL18 IL18R1 IL1R2 IL21R IL27RA IL2RB IL32 ILF3 ILRUN IMMT IMP4 IMPA1 INF2 ING1 INO80E INPP5D INPPL1 INSIG1 INTS15 INTS3 INTS5 INTS9 IPO11 IQGAP1 IQGAP2 IRAG2 IRAK3 IREB2 IRF3 ISCA1 ISYNA1 ITGAL ITGB1 ITGB1BP2 ITGB7 ITIH4 ITM2B ITPKB ITPR1 ITPR3 IVD IVNS1ABP JAK2 JKAMP JMJD1C JMJD8 KANSL2 KANSL3 KARS1 KAT6B KAT7 KATNBL1 KBTBD11 KBTBD2 KBTBD7 KCNE3 KCNG2 KCNG4 KCNH6 KCNJ2 KDM1A KDM2A KDM3A KDM5C KGD4 KHSRP KIAA0930 KIF13B KIF22 KIF2A KIFC2 KLC2 KLF9 KLHDC1 KLHDC2 KLHL12 KLHL2 KLHL8 KLHL9 KMT2E KPNA3 KPNA4 KRABD3 KRABD4 KRI1 L3MBTL2 LACTB2 LAG3 LAMP2 LAMTOR1 LAMTOR3 LAMTOR5 LANCL1 LANCL2 LAPTM4A LARP1 LARP7 LARS1 LAS1L LBR LCOR LDLR LDLRAD4 LEMD3 LEPROTL1 LGALS9B LIG3 LIN7C LMBR1 LMBRD1 LMNA LONRF1 LPAR6 LPCAT4 LPGAT1 LRFN3 LRIF1 LRRC2 LRRC41 LRRC45 LRRC59 LRRC8A LRSAM1 LSM1 LSM6 LTAP1 LTBP3 LTBP4 LTN1 LUC7L3 LXN LY96 LYPLA1 LYPLA2 LYPLAL1 LYRM1 LYRM7 LYSET LYSMD2 LYST LZTFL1 LZTR1 MACO1 MACROH2A1 MADD MAGEA10 MAGED1 MAGED2 MAIP1 MAN2B1 MAP1LC3B MAP1S MAP2K2 MAP2K4 MAP2K5 MAP3K1 MAP3K6 MAP3K7 MAP3K7CL MAP3K8 MAP4K1 MAP4K4 MAPK6 MAPKAP1 MARCHF7 MARS1 MAT2B MATR3 MAZ MBD4 MBIP MBLAC1 MBNL1 MCEE MCM3 MCM3AP MCM5 MCM8 MCTP2 MECR MED15 MED16 MED30 MED6 MED9 MEF2C MEMO1 MEN1 METTL17 METTL25 METTL2B METTL4 MFF MFHAS1 MFN1 MFSD1 MGAT4A MIDEAS MIER1 MINDY3 MKKS MKNK1 MLEC MLXIP MMADHC MMD MMGT1 MMP23B MMP25 MMS19 MMUT MOAP1 MOB1B MOB4 MOGS MON1A MORC2 MORF4L1 MORF4L2 MOV10 MPC1 MPC2 MPLKIP MPRIP MPZL1 MRFAP1 MRPL30 MRPL32 MRPL38 MRPL50 MRPL52 MRPL55 MRPS11 MRPS22 MRPS30 MRPS31 MRPS35 MRTFA MSL3 MSN MSTO1 MTA2 MTARC1 MTCH1 MTCH2 MTERF3 MTF2 MTFR1L MTHFS MTIF3 MTM1 MTMR9 MTRR MTUS1 MTX2 MVD MVP MYG1 MYH9 MYL12B MYNN MYO18A MYO1G MYO5C MYOF MYPOP MZF1 N4BP2 N4BP2L1 NAA10 NAA40 NAB1 NAE1 NAGPA NAMPT NAP1L1 NAP1L5 NARF NASP NAT1 NAT10 NAXE NBAS NBN NCALD NCAPD2 NCAPH NCAPH2 NCBP3 NCKAP1L NCLN NCOA7 NCOR2 NDFIP1 NDRG3 NDUFA10 NDUFB1 NDUFB5 NDUFC2 NDUFS2 NDUFV1 NECAP1 NEDD9 NEIL2 NELFA NELFCD NEURL1 NFATC2IP NFATC3 NFE2L2 NFKB1 NFKB2 NFKBIE NGLY1 NIBAN2 NIF3L1 NIN NIPSNAP1 NISCH NLRP2 NMI NMRAL1 NMT1 NOC2L NOC4L NOD1 NONO NOP10 NOP14 NOP2 NOXA1 NPAT NPLOC4 NPRL2 NPTN NR2C2 NR3C1 NRBF2 NRIP1 NRROS NSA2 NSD3 NSL1 NSMAF NSUN5 NT5DC1 NTMT1 NUBPL NUCB1 NUCLEOLIN NUDC NUMB NUP210 NUP214 NUP85 NUP93 NUS1 NUTF2 NWD1 NXF3 NXT2 OAT OGA OGFOD1 OGT OMA1 ORC3 ORMDL1 OSBPL11 OSBPL1A OSBPL7 OSBPL8 OSER1 OSGIN2 OSTM1 OTUD5 OTUD6B OXA1L OXNAD1 OXR1 OXSM P2RX4 P2RX7 P2RY13 P2RY2 P2RY6 P2RY8 P3H3 P4HA1 PA2G4 PABPC1 PABPC3 PABPN1 PACSIN1 PAF1 PAFAH1B3 PAIP2 PAN3 PAOX PAPOLA PARN PARP1 PARP3 PARP6 PARP8 PBX3 PCDH1 PCF11 PCGF6 PCMT1 PCMTD1 PCNP PCNX2 PCNX3 PCNX4 PCSK7 PDAP1 PDCD10 PDCD11 PDE6G PDHX PDIA4 PDK4 PDS5B PDZD2 PDZD4 PDZD8 PDZD9 PEDS1-UBE2V1 PELI1 PELI2 PELP1 PEMT PEX19 PEX2 PFKL PFKP PGAP3 PGBD2 PGK1 PHETA1 PHF19 PHF2 PHKG2 PHPT1 PHRF1 PHTF2 PHYKPL PIAS4 PICALM PIEZO1 PIGB PIGF PIGH PIGU PIK3CA PIP4P2 PIP5K1C PJA1 PJA2 PKM PKN1 PKN2 PLA2G12A PLA2G15 PLAG1 PLBD1 PLCB2 PLCG1 PLD2 PLEC PLEKHF2 PLEKHH2 PLEKHJ1 PLOD3 PLP2 PLPP6 PLXNB2 PLXND1 PMAIP1 PML PNISR PNPLA6 POC5 POFUT1 POGK POLB POLD1 POLD2 POLR1C POLR2A POLR2C POLR2E POLR2K POLR3C POLR3GL POLRMT POM121 POMGNT2 POMT1 POU2F2 PPAN PPARD PPARGC1B PPAT PPFIA1 PPIL4 PPM1B PPM1G PPP1CB PPP1CC PPP1R12A PPP1R13B PPP1R2 PPP1R35 PPP1R3D PPP1R7 PPP2CA PPP2R1A PPP2R5A PPP2R5C PPP2R5D PPP2R5E PPP3CA PPP3CB PPP4R1 PPP6C PPP6R1 PPRC1 PPWD1 PQBP1 PRCC PRDM15 PRDM2 PRF1 PRKACB PRKAR1A PRKCSH PRMT3 PRMT7 PRNP PROK2 PRP4K PRPF31 PRPF6 PRPF8 PRRT2 PRRT3 PRUNE1 PRXL2B PSD4 PSIP1 PSMA2 PSMA4 PSMC3 PSMC4 PSMC5 PSMC6 PSMD1 PSMD10 PSMD11 PSMD2 PSMD3 PSMD6 PSME1 PTDSS1 PTDSS2 PTEN PTGES2 PTGES3 PTGS2 PTP4A1 PTPA PTPN12 PTPN23 PTPN7 PTPRC PTS PTTG1IP PUF60 PUM1 PUM2 PUS1 PXMP4 PYGB PYURF QPCT QPRT QSOX2 QTRT2 RAB10 RAB11A RAB11FIP2 RAB18 RAB1A RAB21 RAB24 RAB27A RAB31 RAB3IP RAB4A RAB5A RAB5IF RABGEF1 RABL2B RAC2 RAD17 RAD21 RADX RALGAPA1 RALGAPB RALGDS RALY RAMAC RANGAP1 RAP1A RAP2A RAP2C RAPGEF2 RARG RASA1 RASSF1 RASSF2 RAVER1 RB1CC1 RBBP8 RBCK1 RBM10 RBM12B RBM15 RBM22 RBM25 RBM4 RBM42 RBM47 RBM6 RBM7 RCBTB2 RCC2 RCL1 RCN2 RCOR3 REC8 REEP4 REEP5 RELB RELCH RESF1 RETREG1 REXO1 RGL4 RGS1 RGS12 RGS18 RGS2 RHBDF2 RHEB RHOF RHOT1 RIMS3 RIPK2 RIPK3 RIPOR1 RLF RMI1 RNASEH2A RNASEL RNF123 RNF125 RNF13 RNF130 RNF138 RNF141 RNF144B RNF145 RNF149 RNF19A RNF214 RNF216 RNF31 RNF38 RNF40 RNF6 RNGTT RNH1 RPAP1 RPF1 RPF2 RPGR RPL30 RPN2 RPRD1A RPRD2 RPS6KA4 RPS6KA5 RPTOR RPUSD3 RRBP1 RRM2B RRP8 RSBN1L RSL24D1 RSRC2 RSU1 RTF1 RUBCN RUNX3 RUVBL1 RUVBL2 RWDD4 RYK RYR2 S100A6 S100A9 S100P S100Z SACM1L SAFB SAFB2 SAMD1 SAMD9 SAMSN1 SAMTOR SAP25 SAR1B SARAF SARS1 SART1 SAT1 SC5D SCAF4 SCAMP1 SCAMP3 SCAND1 SCGB1D1 SCIN SCML1 SCNN1D SCRIB SDCBP SDE2 SDHA SDHD SEC11A SEC16A SEC24C SEC31A SEC31B SEC61A1 SEC62 SECISBP2L SEL1L2 SELENOF SELENOT SEMG1 SEPTIN1 SEPTIN10 SEPTIN2 SEPTIN6 SERBP1 SERINC1 SERP1 SERPINB1 SERTAD2 SETBP1 SETD3 SETDB1 SF3B1 SF3B2 SF3B3 SF3B6 SFT2D1 SGF29 SGSH SGSM2 SH2D3A SH2D3C SH3BGRL SH3BP1 SHC1 SHMT2 SHOC2 SHQ1 SIAH1 SIL1 SIN3A SINHCAF SIRT1 SKAP2 SKP1 SKP2 SLA SLAMF6 SLC15A4 SLC17A5 SLC25A1 SLC25A14 SLC25A36 SLC25A38 SLC27A3 SLC30A9 SLC35A1 SLC35A4 SLC35A5 SLC35B3 SLC35C1 SLC35F4 SLC35F5 SLC35H1 SLC36A4 SLC37A3 SLC38A2 SLC38A7 SLC39A4 SLC3A2 SLC40A1 SLC43A3 SLC44A1 SLC49A4 SLC4A5 SLC4A7 SLC4A8 SLC5A3 SLC68A1 SLC6A12 SLC6A8 SLC71A1 SLC7A11 SLC7A5 SLCO1A2 SLF2 SLK SLTM SLU7 SLX1B SLX4 SLX4IP SLX9 SMAD3 SMAD4 SMARCA4 SMARCAL1 SMARCC2 SMARCD2 SMARCE1 SMC1A SMC3 SMC4 SMG5 SMG6 SMG7 SMG9 SMIM30 SMNDC1 SMPD1 SMPDL3A SMS SND1 SNRK SNRNP200 SNRNP27 SNX10 SNX13 SNX14 SNX16 SNX17 SNX2 SNX22 SNX33 SNX4 SON SOX4 SP100 SP140 SP3 SPATA13 SPATA33 SPCS2 SPECC1L SPINDOC SPINK13 SPINT2 SPN SPNS1 SPPL2C SPRTN SPTAN1 SPTLC1 SPTSSA SPZ1 SRBD1 SRC SRCAP SREK1 SRM SRP68 SRPK1 SRRT SRSF3 SRSF7 SRSF9 SS18L1 SS18L2 SSBP3 SSR1 SSR2 ST3GAL6 ST8SIA4 STAG2 STAMBP STAP1 STARD3NL STAT3 STAU2 STING1 STIP1 STK10 STK17B STK26 STK36 STRN3 STT3A STX3 STX7 STXBP5 SUB1 SUCLA2 SUPT5H SUPT6H SURF1 SUZ12 SYAP1 SYDE2 SYNE2 SYT11 SZT2 TACO1 TAF1 TAF10 TAF12 TAF1C TAF1D TAF6 TAF6L TAF7 TANK TARS2 TASOR2 TATDN2 TAX1BP1 TBC1D15 TBC1D17 TBC1D23 TBC1D24 TBC1D5 TBC1D9 TBCB TBCC TBCD TBK1 TBPL1 TCEA2 TCEAL8 TCF3 TCF7 TCFL5 TCOF1 TDG TECPR1 TECR TENT2 TESK1 TEX264 TFAM TFB2M TFPT TGDS TGFBR3 TGM1 THADA THAP1 THAP12 THAP3 THBD THOC6 THOC7 THOP1 TIA1 TICAM1 TIMMDC1 TIPARP TIRAP TJAP1 TLE2 TLE4 TLE5 TLK2 TLR10 TLR7 TM2D3 TM6SF1 TM9SF2 TMC5 TMC6 TMCO1 TMED10 TMED2 TMED5 TMEM106B TMEM123 TMEM126B TMEM128 TMEM131L TMEM14C TMEM161A TMEM165 TMEM167A TMEM167B TMEM168 TMEM181 TMEM209 TMEM214 TMEM230 TMEM243 TMEM248 TMEM41B TMEM50A TMEM59 TMEM60 TMEM63A TMEM63B TMEM68 TMEM71 TMEM80 TMF1 TMTC4 TMX1 TMX3 TNFSF13 TNIP1 TNRC6A TOMM40 TOMM40L TOP1 TOPORS TOR1AIP1 TP53 TP53I13 TP53INP1 TPD52L2 TPP1 TPRN TPST1 TPT1 TRA2A TRAF2 TRAM1 TRAPPC10 TRAPPC13 TRAPPC5 TRAPPC6B TRAPPC8 TREX1 TREX2 TRIB1 TRIM13 TRIM22 TRIM28 TRIM3 TRIM33 TRIM71 TRIM74 TRIO TRIP10 TRMT10A TRMT13 TRNT1 TRPV2 TRRAP TSC2 TSC22D2 TSC22D3 TSEN54 TSNAX TSPAN2 TSPAN31 TSPYL2 TSR2 TTC17 TTC31 TTLL12 TUBA1B TUBG1 TUBGCP2 TUBGCP4 TWNK TXN TXNDC12 TXNDC17 U2SURP UBA1 UBA3 UBA7 UBAP2 UBC UBE2A UBE2D1 UBE2D3 UBE2E2 UBE2G1 UBE2K UBE2L3 UBE2N UBE2O UBE2Q2 UBE2W UBE3A UBE4A UBL3 UBL5 UBLCP1 UBR4 UBTF UBXN4 UFL1 UGCG UGP2 UGT2B28 UGT3A1 UHMK1 UNC119 UNC45A UNC50 UNK UPF2 URGCP UROD USE1 USF1 USO1 USP1 USP10 USP15 USP16 USP21 USP3 USP38 USP53 USP6 USP7 USP8 UTP4 UTY VAC14 VAMP3 VAMP7 VAPA VBP1 VCP VCPIP1 VDAC1 VKORC1L1 VMP1 VNN1 VNN2 VPS11 VPS13C VPS13D VPS26A VPS29 VPS39 VPS41 VPS4A VPS4B VPS72 VSIG1 VTA1 WASHC4 WASL WBP4 WDFY1 WDFY3 WDR1 WDR44 WDR5 WDR6 WDR81 WIPF1 WNT1 WSB1 WTAP WWOX XAGE1B XKR8 XPNPEP1 XPO1 XPO5 XRCC1 XRCC5 XRCC6 YARS1 YIF1A YLPM1 YPEL5 YRDC YTHDC1 YTHDF3 YWHAB YWHAZ ZAP70 ZBTB14 ZBTB18 ZBTB4 ZBTB40 ZBTB7A ZC3H11A ZC3H18 ZCCHC10 ZCCHC24 ZCCHC7 ZCCHC9 ZDHHC17 ZFAND5 ZFAND6 ZFC3H1 ZFHX3 ZFR ZFYVE19 ZFYVE21 ZHX1 ZMIZ2 ZMPSTE24 ZMYM2 ZMYM3 ZMYM6 ZNF12 ZNF142 ZNF17 ZNF180 ZNF189 ZNF217 ZNF25 ZNF26 ZNF267 ZNF274 ZNF277 ZNF281 ZNF296 ZNF300 ZNF302 ZNF317 ZNF33A ZNF347 ZNF354A ZNF358 ZNF439 ZNF444 ZNF449 ZNF468 ZNF519 ZNF529 ZNF558 ZNF562 ZNF574 ZNF580 ZNF586 ZNF592 ZNF609 ZNF620 ZNF626 ZNF627 ZNF652 ZNF655 ZNF667 ZNF669 ZNF700 ZNF701 ZNF75A ZNF777 ZNF785 ZNF800 ZNF83 ZNF875 ZNRF2 ZRANB2 ZSCAN16 ZSCAN26 ZSCAN29 ZSCAN32

Column: 1471-2164-10-405-S1.xls-Top_2300-Gene_Symbol
Genes (2009): AAAS AAMP AARS1 AARS2 AATF ABCA1 ABCA3 ABCB10 ABCC10 ABCF2 ABCF3 ABHD3 ABHD8 ABI3 ACACA ACADM ACADVL ACAP1 ACBD3 ACD ACO1 ACO2 ACOT7 ACOX1 ACP3 ACSS1 ACTN4 ACTR10 ACTR6 ADA ADA2 ADD1 ADGRG5 ADH5 ADPGK AFG3L2 AFTPH AGAP3 AGFG2 AGO1 AGPAT5 AGTPBP1 AHCYL1 AIFM1 AIRE AIRIM AK3 AKAP11 AKAP13 AKAP17A AKAP8L AKNA ALDH16A1 ALDOA ALDOC ALG1 ALG3 ALG6 ALG8 ALG9 ALPP ALYREF AMER1 AMFR AMN1 ANAPC16 ANAPC2 ANAPC5 ANGEL1 ANGEL2 ANGPT1 ANKFY1 ANKHD1-EIF4EBP3 ANKRD10 ANKRD13A ANKRD44 ANKRD49 ANKRD50 ANKS3 ANKZF1 ANO6 ANXA1 ANXA6 AOAH AP1G2 AP1S2 AP2A2 AP2S1 AP3D1 AP3M1 AP3S1 AP5M1 APAF1 APEH APOBEC3D APOBEC3H APOL3 APPL2 AQP9 ARAF ARAP2 ARB2A ARF4 ARFGEF1 ARFIP2 ARHGAP12 ARHGAP15 ARHGAP17 ARHGAP26 ARHGAP35 ARHGDIA ARHGEF1 ARHGEF19 ARID2 ARID4A ARID4B ARL13B ARL14EP ARL6IP5 ARL6IP6 ARL8B ARMC1 ARMC5 ARMH3 ARRDC4 ARSK ASAH1 ASB1 ASMTL ASNSD1 ASRGL1 ATF5 ATF7IP ATG10 ATG101 ATG3 ATG5 ATIC ATN1 ATOSA ATP10D ATP11B ATP11C ATP13A1 ATP13A2 ATP1A1 ATP5F1A ATP5F1C ATP5F1D ATP5MG ATP6AP2 ATP6V0E1 ATP6V1A ATP6V1G1 ATXN2 ATXN2L AZIN1 B2M B3GAT3 B3GNT5 B4GALT7 BACH1 BANF1 BAP1 BAZ1A BAZ1B BAZ2B BCAT2 BCL2A1 BCL6 BCL9 BCL9L BCLAF1 BCOR BCS1L BEND2 BIRC2 BLOC1S2 BLTP1 BMAL1 BMP1 BMS1 BNIP2 BNIP3 BRD3 BRF1 BRI3 BRPF1 BTBD1 BTBD10 BTG1 BTG2 BTLA BTN2A1 BTN3A3 BYSL BZW1 C11orf24 C17orf58 C1GALT1C1 C1orf52 C2CD5 C2orf42 C3orf38 C4orf33 C5orf15 C6orf62 C8orf76 C9orf72 CAAP1 CAB39 CALHM2 CALR CAMLG CAPN1 CAPN12 CAPN3 CAPNS1 CAPRIN2 CAPZA2 CARD11 CASP3 CASP4 CBFB CBLB CBX3 CBX5 CCAR2 CCDC102A CCDC107 CCDC12 CCDC120 CCDC137 CCDC14 CCDC186 CCDC22 CCDC28A CCDC28B CCDC32 CCDC59 CCDC86 CCDC9 CCDC90B CCDC97 CCNC CCNE1 CCNG1 CCNT2 CCNY CCPG1 CCS CCT7 CCZ1B CD101 CD151 CD200 CD320 CD4 CD46 CD47 CD48 CD5 CD55 CD58 CD69 CD81 CD93 CD96 CD99L2 CDC14A CDC25B CDC37 CDC37L1 CDC40 CDC42 CDH23 CDK14 CDK4 CDK5 CDK5RAP3 CDK7 CDK9 CDKN1B CDKN2AIP CDKN2B CELF2 CEMIP2 CENPT CEP135 CEP164 CEP170 CEP20 CEP250 CEP57 CERT1 CFAP100 CGGBP1 CGRRF1 CHCHD2 CHD1 CHD8 CHERP CHFR CHID1 CHM CHMP2B CHMP5 CHN1 CHST12 CHSY1 CHUK CIAO2A CIPC CIZ1 CKAP5 CLASRP CLCN7 CLEC11A CLEC16A CLEC4A CLEC4D CLEC4E CLIC4 CLK1 CLK4 CLN5 CLNS1A CLOCK CLPTM1 CLSPN CLSTN1 CLTA CMKLR2 CMTM6 CNDP2 CNIH1 CNIH4 CNOT7 CNOT8 COASY COG1 COG3 COG4 COL2A1 COMMD8 COP1 COPB1 COPG1 COPS2 COPS7B COPS8 COQ10B COQ2 CORO1A CORO2A COX7A2L CPD CPNE1 CPNE3 CPNE8 CPSF1 CRADD CRBN CREBZF CRELD1 CRIPT CRLF3 CRLS1 CRTC1 CRYGS CS CSAD CSK CSNK1A1 CSNK1E CSTA CTBS CTDSPL2 CTNNBL1 CTRL CTSO CTSS CTSW CTU1 CUL2 CUL4B CWF19L2 CX3CR1 CXCL8 CXCR3 CXXC1 CYB5R4 CYBC1 CYBRD1 CYFIP2 CYRIB CYTH4 DAG1 DAGLB DAXX DAZAP1 DBF4 DBP DBR1 DCAF1 DCAF11 DCAKD DCHS2 DCP2 DCTN5 DCUN1D4 DDB1 DDHD2 DDIAS DDIT3 DDOST DDX17 DDX19A DDX19B DDX23 DDX24 DDX27 DDX3X DDX41 DDX46 DDX51 DDX56 DEF6 DEGS1 DEK DENND1C DENND3 DENND4B DENND6A DENR DFFA DGCR8 DGKA DGKZ DHPS DHRS1 DHRS4 DHRS7 DHX30 DHX33 DHX37 DHX40 DIAPH1 DICER1 DIMT1 DIPK2A DMC1 DMD DMPK DNAAF11 DNAAF6 DNAAF9 DNAJB9 DNAJC13 DNAJC17 DNAJC24 DNPEP DOCK11 DOHH DOK2 DOLK DOP1B DPAGT1 DPM1 DPP3 DPP9 DPY19L1 DRAM2 DRG2 DROSHA DSE DTNB DTX2 DTX3 DUS3L DUSP1 DUSP11 DVL3 DYNC1H1 DYNC1LI2 DYNLT1 DYNLT3 DYRK1A E2F3 EAPP EBAG9 EBP ECH1 ECT2 EDC3 EDC4 EDEM1 EDEM3 EEIG1 EFHC2 EHD4 EHF EIF2B4 EIF2B5 EIF3B EIF4A2 EIF4B EIF4G1 EIF4G2 EIF4G3 EIF5B EIPR1 ELAC2 ELF1 ELF2 ELOVL5 ELP3 EMC7 EMILIN2 EML2 EML3 EMP3 ENG ENO1 ENO3 ENTPD6 EOGT EOMES EPHB6 EPHX3 ERBIN ERCC1 ERGIC2 ERLEC1 ERP44 ESYT1 ETFDH ETFRF1 EVI2A EVI2B EWSR1 EXOC1 EXOC3 EXOC4 EXOC6 EXOC7 EXOSC10 EXOSC2 EXOSC5 FAF1 FAM107B FAM117A FAM13B FAM174A FAM216A FAM234B FAM50A FAM8A1 FANCB FANCI FARSA FAS FASN FASTKD4 FAU FBXL3 FBXL5 FBXO11 FBXO3 FBXO30 FBXO31 FBXO33 FBXO38 FBXO8 FBXO9 FBXW4 FCF1 FCHO1 FCHO2 FCHSD2 FCRL2 FCSK FEM1C FGFRL1 FHIP2B FHOD1 FIBP FKBP11 FKBP4 FKBP5 FLAD1 FLI1 FLNA FLNB FLYWCH1 FLYWCH2 FMNL1 FMR1 FNDC3A FNDC3B FNTA FOS FRAT2 FSAF1 FTO FTSJ3 FUBP3 FXYD7 FYN FZD9 G3BP2 GAB3 GABARAPL2 GABPA GAK GAL3ST3 GALC GALM GALNT1 GALT GANAB GAPVD1 GAREM2 GAS6 GASK1B GATD1 GBF1 GCA GCN1 GCSAM GDPD5 GEMIN4 GET1 GET3 GFUS GGA3 GGH GGNBP2 GGPS1 GGTLC1 GIMAP2 GIMAP8 GINM1 GIT2 GK3 GKAP1 GLI3 GLIPR1 GLO1 GMFB GMPPA GNA11 GNA13 GNA15 GNAI3 GNAL GNB1L GNG10 GNLY GNPDA1 GOLGA3 GOLGA7 GOLGA8B GOLM2 GOLT1B GON7 GORASP1 GOT2 GPAT4 GPBAR1 GPBP1 GPI GPKOW GPR160 GPR183 GPR65 GPS1 GRAMD1C GRIPAP1 GRK3 GRWD1 GSDMB GSDMD GSS GSTP1 GTF2F2 GTF3C1 GTF3C5 GUSB GYS1 H2AC1 H2AZ2 H4C15 HACD2 HACD4 HAL HAUS2 HAUS6 HAUS7 HBP1 HCFC1 HDAC2 HDAC6 HDLBP HEATR1 HEBP2 HECA HECTD3 HECW2 HEG1 HELZ HERC2 HEXIM1 HGS HIF1A HIGD1A HK1 HMGA1 HMGB1 HMGB2 HMGCR HMGN4 HNMT HNRNPAB HNRNPF HNRNPH2 HNRNPH3 HNRNPUL1 HRAS HS2ST1 HSD17B11 HSD17B12 HSDL2 HSF4 HSP90AB1 HSPA14 HSPA1B HSPB1 HSPBAP1 HTT HYOU1 ICAM2 ID4 IDH2 IDH3B IDH3G IDI1 IDS IDUA IFNGR1 IFNGR2 IFRD1 IFT172 IFT27 IGSF8 IKBKB IKBKE IKZF3 IL13RA1 IL15 IL18 IL18R1 IL1R2 IL21R IL27RA IL2RB IL32 ILF3 ILRUN IMMT IMP4 IMPA1 INF2 ING1 INO80E INPPL1 INSIG1 INTS15 INTS3 INTS5 INTS9 IPO11 IQGAP1 IQGAP2 IRAG2 IRAK3 IREB2 IRF3 ISCA1 ITGAL ITGB1 ITGB1BP2 ITGB7 ITIH4 ITM2B ITPKB ITPR1 ITPR3 IVD IVNS1ABP JAK2 JKAMP JMJD1C KANSL2 KARS1 KAT6B KAT7 KATNBL1 KBTBD11 KBTBD2 KBTBD7 KCNE3 KCNG2 KCNG4 KCNH6 KCNJ2 KCTD7 KDM1A KDM2A KDM3A KDM5C KGD4 KHSRP KIAA0930 KIF13B KIF22 KIF2A KIFC2 KLC2 KLF9 KLHDC1 KLHDC2 KLHL12 KLHL2 KLHL8 KLHL9 KMT2E KPNA3 KPNA4 KRABD3 KRABD4 KRI1 L3MBTL2 LACTB2 LAG3 LAMP2 LAMTOR1 LAMTOR3 LAMTOR5 LANCL1 LANCL2 LAPTM4A LARP1 LARP7 LARS1 LAS1L LBR LCOR LDLR LDLRAD4 LEMD3 LEPROTL1 LIG3 LIN7C LIX1L LMBR1 LMBRD1 LMNA LONRF1 LPAR6 LPCAT4 LPGAT1 LRFN3 LRIF1 LRRC2 LRRC41 LRRC45 LRRC59 LRRC8A LRSAM1 LSM1 LSM14A LSM6 LTAP1 LTBP3 LTBP4 LTN1 LXN LY96 LYPLA1 LYPLAL1 LYRM1 LYRM7 LYSET LYSMD2 LYST LZTFL1 LZTR1 MACO1 MACROH2A1 MADD MAGEA10 MAGED1 MAGED2 MAN2B1 MAP1LC3B MAP1S MAP2K2 MAP2K4 MAP2K5 MAP3K1 MAP3K6 MAP3K7 MAP3K7CL MAP3K8 MAP4K1 MAP4K4 MAPK6 MAPKAP1 MAT2B MATR3 MAZ MBD4 MBIP MBNL1 MCEE MCM3 MCM3AP MCM5 MCM8 MCTP2 MECR MED15 MED16 MED30 MED6 MED9 MEF2C MEN1 METTL17 METTL25 METTL4 MFF MFHAS1 MFN1 MFSD1 MGAT4A MIDEAS MIER1 MINDY3 MKKS MKNK1 MLEC MLXIP MMADHC MMD MMGT1 MMP23B MMP25 MMS19 MMUT MOAP1 MOB1B MOB4 MON1A MORC2 MORF4L1 MORF4L2 MOV10 MPC1 MPC2 MPLKIP MPZL1 MRFAP1 MRM1 MRPL30 MRPL32 MRPL38 MRPL50 MRPL52 MRPL55 MRPS11 MRPS22 MRPS30 MRPS31 MRPS35 MRTFA MSL3 MSN MSTO1 MTA2 MTARC1 MTCH1 MTCH2 MTERF3 MTF2 MTFR1L MTHFS MTIF3 MTM1 MTMR9 MTRR MTUS1 MTX2 MVD MVP MYG1 MYH9 MYNN MYO18A MYO1G MYO5C MYOF MZF1 NAA10 NAA40 NAB1 NAE1 NAGPA NAMPT NAP1L1 NAP1L5 NARF NASP NAT1 NAT10 NAXE NBN NCALD NCAPD2 NCAPH NCAPH2 NCBP3 NCKAP1L NCLN NCOA7 NCOR2 NCR3 NDFIP1 NDUFA10 NDUFB1 NDUFB5 NDUFC2 NDUFS2 NDUFV1 NECAP1 NEDD9 NEIL2 NELFA NELFCD NEURL1 NFATC2IP NFATC3 NFE2L2 NFKB1 NFKB2 NFKBIE NGLY1 NIBAN2 NIF3L1 NIN NIPSNAP1 NISCH NLRP2 NMI NMRAL1 NMT1 NOC2L NOC4L NOD1 NONO NOP10 NOP14 NOXA1 NPAT NPLOC4 NPRL2 NPTN NR2C2 NR3C1 NRBF2 NRIP1 NRROS NSD3 NSL1 NSMAF NSUN5 NT5DC1 NTMT1 NUBPL NUCB1 NUCLEOLIN NUDC NUMB NUP210 NUP214 NUP85 NUP93 NUS1 NUTF2 NWD1 NXF3 NXT2 OAT OGA OGFOD1 OGT OMA1 ORC3 ORMDL1 OSBPL11 OSBPL1A OSBPL7 OSBPL8 OSER1 OSGIN2 OSTM1 OTUD5 OTUD6B OXA1L OXNAD1 OXR1 OXSM P2RX4 P2RX7 P2RY13 P2RY2 P2RY6 P2RY8 P3H3 P4HA1 PA2G4 PABPC1 PABPC3 PABPN1 PACSIN1 PAF1 PAFAH1B3 PAIP2 PAN3 PAOX PAPOLA PARN PARP1 PARP3 PARP6 PARP8 PBX3 PCDH1 PCF11 PCGF6 PCMT1 PCMTD1 PCNP PCNX2 PCNX3 PCNX4 PCSK7 PDAP1 PDCD10 PDCD11 PDCD6 PDE6G PDHX PDIA4 PDK4 PDS5B PDXP PDZD2 PDZD4 PDZD8 PDZD9 PEDS1 PELI1 PELI2 PEMT PEX19 PEX2 PFKL PFKP PGAP3 PGBD2 PGK1 PHETA1 PHF19 PHF2 PHKG2 PHPT1 PHTF2 PHYKPL PIAS4 PICALM PIEZO1 PIGB PIGF PIGH PIGU PIGY PIK3CA PIP4P2 PIP5K1C PJA1 PJA2 PKM PKN1 PKN2 PLA2G12A PLA2G15 PLAG1 PLCB2 PLCG1 PLD2 PLEC PLEKHF2 PLEKHH2 PLEKHJ1 PLOD3 PLP2 PLPP6 PLXNB2 PLXND1 PMAIP1 PML PNISR PNPLA6 PNRC2 POC5 POFUT1 POGK POLB POLD1 POLD2 POLR1C POLR2A POLR2C POLR2E POLR2K POLR3C POLR3GL POLRMT POMGNT2 POMT1 POU2F2 PPAN-P2RY11 PPARD PPARGC1B PPAT PPFIA1 PPIL4 PPM1B PPM1G PPP1CB PPP1CC PPP1R12A PPP1R13B PPP1R2 PPP1R35 PPP1R3D PPP1R7 PPP2CA PPP2R1A PPP2R5A PPP2R5C PPP2R5D PPP2R5E PPP3CA PPP3CB PPP4R1 PPP4R3B PPP6C PPP6R1 PPRC1 PPWD1 PQBP1 PRAF2 PRCC PRDM15 PRDM2 PRF1 PRKACB PRKAR1A PRKCSH PRMT3 PRMT7 PRNP PROK2 PRP4K PRPF31 PRPF6 PRPF8 PRRT2 PRRT3 PRUNE1 PRXL2B PSD4 PSIP1 PSMA2 PSMA4 PSMC3 PSMC4 PSMC5 PSMC6 PSMD1 PSMD10 PSMD11 PSMD2 PSMD3 PSMD6 PSME1 PTDSS1 PTDSS2 PTGES2 PTGES3 PTGS2 PTP4A1 PTPA PTPN12 PTPN23 PTPN7 PTPRC PTS PTTG1IP PUF60 PUM1 PUM2 PUS1 PXMP4 PYGB QPCT QPRT QSOX2 QTRT2 RAB10 RAB11A RAB11FIP2 RAB18 RAB1A RAB21 RAB24 RAB27A RAB31 RAB3IP RAB4A RAB5A RAB5IF RABL2B RAC2 RAD17 RAD21 RADX RALGAPA1 RALGAPB RALGDS RALY RAMAC RANGAP1 RAP1A RAP2A RAP2C RAPGEF2 RARG RASA1 RASSF1 RASSF2 RAVER1 RB1CC1 RBBP8 RBCK1 RBM10 RBM12 RBM12B RBM14 RBM15 RBM15B RBM22 RBM25 RBM4 RBM42 RBM6 RBM7 RCBTB2 RCC2 RCL1 RCN2 RCOR3 REC8 REEP4 REEP5 RELB RELCH RESF1 RETREG1 REXO1 RGS1 RGS12 RGS18 RGS2 RHBDF2 RHEB RHOF RHOT1 RIMS3 RIPK2 RIPK3 RIPOR1 RLF RMI1 RNASEH2A RNASEL RNF103 RNF123 RNF125 RNF13 RNF130 RNF138 RNF141 RNF144B RNF145 RNF149 RNF19A RNF214 RNF216 RNF31 RNF38 RNF40 RNF6 RNGTT RNH1 RPAP1 RPF1 RPF2 RPGR RPL30 RPN2 RPRD2 RPS6KA4 RPS6KA5 RPUSD3 RRBP1 RRM2B RRP8 RSBN1L RSL24D1 RSRC2 RSU1 RTF1 RUBCN RUNX3 RUVBL1 RUVBL2 RWDD4 RYK RYR2 S100A6 S100A9 S100P S100Z SACM1L SAFB SAFB2 SAMD1 SAMD9 SAMSN1 SAR1B SARAF SART1 SAT1 SC5D SCAF4 SCAMP1 SCAMP3 SCAMP4 SCAND1 SCGB1D1 SCIN SCML1 SCNN1D SCRIB SDCBP SDE2 SDHA SDHD SEC11A SEC16A SEC24C SEC31A SEC31B SEC61A1 SEC62 SEL1L2 SEMG1 SERBP1 SERINC1 SERPINB1 SERPINB10 SERTAD2 SETBP1 SETD3 SETDB1 SF3B1 SF3B2 SF3B3 SFT2D1 SGF29 SGSH SH2D3A SH2D3C SH3BGRL SHC1 SHMT2 SHOC2 SHQ1 SIAH1 SIL1 SIN3A SINHCAF SIRT1 SKAP2 SKIC2 SKP1 SKP2 SLA SLAMF6 SLC15A4 SLC17A5 SLC25A1 SLC25A14 SLC25A36 SLC25A38 SLC26A6 SLC27A3 SLC30A9 SLC35A1 SLC35A4 SLC35A5 SLC35B3 SLC35C1 SLC35F4 SLC35F5 SLC35H1 SLC36A4 SLC37A3 SLC38A2 SLC39A4 SLC3A2 SLC40A1 SLC43A3 SLC44A1 SLC49A4 SLC4A5 SLC4A7 SLC4A8 SLC5A3 SLC68A1 SLC6A12 SLC6A8 SLC71A1 SLC7A11 SLC7A5 SLCO1A2 SLF2 SLK SLTM SLU7 SLX4 SLX4IP SLX9 SMAD3 SMAD4 SMARCA4 SMARCAL1 SMARCC2 SMARCD2 SMARCE1 SMC1A SMC3 SMC4 SMG5 SMG6 SMG7 SMG9 SMNDC1 SMPD1 SMPDL3A SMS SND1 SNRK SNRNP200 SNX10 SNX13 SNX14 SNX16 SNX17 SNX2 SNX22 SNX33 SNX4 SON SOX4 SP100 SP140 SP3 SPATA13 SPATA33 SPCS2 SPECC1L SPINT2 SPN SPNS1 SPRTN SPTAN1 SPTLC1 SPTSSA SPZ1 SRBD1 SRC SREK1 SRM SRP68 SRP9 SRPK1 SRSF10 SRSF3 SRSF7 SRSF9 SS18L1 SS18L2 SSBP3 SSR1 SSR2 ST3GAL6 ST8SIA4 STAG2 STAMBP STAP1 STARD3NL STAT3 STAU2 STING1 STIP1 STK10 STK17B STK36 STRN3 STT3A STX3 STX7 STXBP5 SUB1 SUCLA2 SUPT5H SUPT6H SURF1 SUZ12 SYAP1 SYDE2 SYNE2 SYT11 SZT2 TACO1 TAF1 TAF10 TAF12 TAF1C TAF6 TAF6L TAF7 TAF9 TANK TARS2 TASOR2 TATDN2 TAX1BP1 TBC1D15 TBC1D17 TBC1D23 TBC1D24 TBC1D5 TBC1D9 TBCB TBCC TBCD TBK1 TBPL1 TCEA2 TCEAL8 TCF3 TCF7 TCFL5 TCOF1 TDG TECR TENT2 TESK1 TEX264 TFAM TFB2M TFPT TGDS TGFBR3 TGM1 THADA THAP1 THAP12 THAP3 THBD THOC6 THOC7 THOP1 TIA1 TICAM1 TIMMDC1 TIPARP TIRAP TJAP1 TLE2 TLE4 TLE5 TLK2 TLR10 TLR7 TM2D3 TM6SF1 TM9SF2 TMC5 TMC6 TMCO1 TMED10 TMED2 TMED5 TMEM106B TMEM123 TMEM126B TMEM128 TMEM131L TMEM14C TMEM161A TMEM165 TMEM167A TMEM168 TMEM181 TMEM230 TMEM243 TMEM248 TMEM41B TMEM50A TMEM59 TMEM60 TMEM63A TMEM63B TMEM68 TMEM71 TMEM80 TMF1 TMTC4 TMX1 TMX3 TNFSF13 TNIP1 TNRC6A TOMM40 TOMM40L TOP1 TOPORS TOR1AIP1 TP53 TP53I13 TP53INP1 TPD52L2 TPP1 TPRN TPST1 TPT1 TRAF2 TRAM1 TRAPPC10 TRAPPC5 TRAPPC6B TRAPPC8 TREX1 TREX2 TRIB1 TRIM13 TRIM22 TRIM28 TRIM3 TRIM33 TRIM71 TRIM74 TRIO TRIP10 TRMT10A TRMT13 TRNT1 TRPV2 TRRAP TSC2 TSC22D2 TSC22D3 TSEN54 TSNAX TSPAN2 TSPAN31 TSPYL2 TSR2 TTC17 TTC31 TTLL12 TUBA1B TUBG1 TUBGCP2 TUBGCP4 TWNK TXN TXNDC12 TXNDC17 TXNDC5 UBA1 UBA3 UBA7 UBAP2 UBC UBE2A UBE2D1 UBE2D3 UBE2E2 UBE2G1 UBE2K UBE2L3 UBE2N UBE2O UBE2Q2 UBE2W UBE3A UBE4A UBL3 UBL5 UBLCP1 UBR4 UBTF UBXN4 UFL1 UGCG UGP2 UGT2B28 UGT3A1 UHMK1 UNC119 UNC45A UNC50 UNK UPF2 UROD USE1 USF1 USO1 USP1 USP10 USP15 USP16 USP21 USP3 USP38 USP53 USP6 USP7 USP8 UTP4 UTY VAC14 VAMP3 VAMP7 VAPA VARS1 VARS2 VBP1 VCP VCPIP1 VKORC1L1 VMP1 VNN1 VNN2 VPS11 VPS13C VPS13D VPS26A VPS29 VPS39 VPS41 VPS4A VPS4B VPS52 VPS72 VSIG1 VTA1 WASHC4 WASL WBP4 WDFY1 WDFY3 WDR1 WDR44 WDR5 WDR6 WDR81 WIPF1 WNT1 WSB1 WTAP WWOX XKR8 XPNPEP1 XPO1 XPO5 XRCC1 XRCC5 XRCC6 YARS1 YIF1A YLPM1 YPEL5 YRDC YTHDC1 YTHDF3 YWHAB YWHAZ ZAP70 ZBED5 ZBTB14 ZBTB18 ZBTB4 ZBTB40 ZBTB7A ZC3H11A ZCCHC10 ZCCHC24 ZCCHC7 ZCCHC9 ZDHHC17 ZFAND5 ZFAND6 ZFC3H1 ZFHX3 ZFR ZFYVE19 ZFYVE21 ZHX1 ZMIZ2 ZMPSTE24 ZMYM2 ZMYM3 ZMYM6 ZNF12 ZNF142 ZNF17 ZNF180 ZNF189 ZNF217 ZNF25 ZNF26 ZNF267 ZNF274 ZNF277 ZNF281 ZNF296 ZNF300 ZNF302 ZNF317 ZNF33A ZNF347 ZNF350 ZNF354A ZNF358 ZNF439 ZNF444 ZNF449 ZNF468 ZNF519 ZNF529 ZNF550 ZNF558 ZNF562 ZNF574 ZNF579 ZNF580 ZNF586 ZNF592 ZNF609 ZNF620 ZNF626 ZNF627 ZNF652 ZNF655 ZNF667 ZNF669 ZNF688 ZNF700 ZNF701 ZNF75A ZNF777 ZNF800 ZNF83 ZNF875 ZNRF2 ZRANB2 ZSCAN16 ZSCAN26 ZSCAN29 ZSCAN32

Column: 1471-2164-10-405-S8.doc-0-Symbol
Caption: we selected the top 100 most highly connected genes in both modules. Additional File **8**  Additional file 8Intramodular hub genes in the ALS related co-expression modules. The table reports hub genes in the Blue and Yellow module with possible function in pathogenesis in ALS based on Gene Ontology function. Selection was made within the top 100 most highly connected genes in both modules and genes were categorized by their Gene Ontology (GO) function. Module membership is listed as well as fold change, Area Under the ROC Curve (AUC), sensitivity (Sensit), Specificity (Specif) and overall p-value of differential expression  Click here for file
Genes (52): ACBD3 ACO2 ACSS1 AP1S2 ARFGEF1 ARHGDIA ARL6IP5 BCLAF1 BNIP2 C2CD5 CAB39 CAPNS1 CLSTN1 D2HGDH DAXX DPP9 DYNC1H1 FBXO31 FBXO33 GATD1 GMFB GSS HSP90AB1 HTT IDH3B ITPKB MLXIP MMADHC PIGY PIP5K1C PJA2 PPP1CC PPP2CA SERP1 SLC3A2 SPOCK2 SPTAN1 SSR1 STIP1 THAP12 TMX1 TOPORS TRIM26 TRIM28 UBA3 UBL3 UBLCP1 USO1 USP15 USP21 VAMP7 YARS1

Column: 1471-2164-10-405-S7.xls-AdditionalFileBiomarkers_500p_w-Symbol
Caption: The results can be found in Additional File **7**  Additional file 7Results of an Ingenuity biomarker analysis. This Excel file reports the results of an Ingenuity biomarker analysis where we analyzed the top 500 genes with most significant WGCNA score (p.weighted). The table reports in which tissues matching genes are known to be expressed and known drug targets for matching genes  Click here for file
Genes (77): AAAS ABCA1 AP1S2 ARL6IP5 ATRX ATXN2 B2M BIRC2 BTG1 CAB39 CD55 CDK9 CDKN1B CHMP2B CLK4 CRBN CTNNBL1 DAXX DNAJB6 EIF2B4 ELF1 FLNA FMR1 FNTA GALC GNA13 HBP1 HDAC2 HIGD1A HMGB2 HMGCR HSP90AB1 HTT IFNGR1 IGSF8 INPPL1 ITGAL ITPKB IVNS1ABP LY96 MADD MAGED1 MAP2K4 MAP3K7 MBD4 MEF2C NDUFB5 NDUFS2 NFE2L2 OSBPL8 OXR1 P4HA1 PIP5K1C PKN1 PPP1CB PPP1R2 PRKAR1A PSMC6 PTGES3 PTGS2 RAB11A RAB1A RAB5A RNASEH2A RRM2B SDHD SIAH1 SLC25A1 SNRK SP3 STK17B TRAM1 UBA3 UGP2 VAC14 VAMP7 YARS1
